Paper: PMC13720960
Gene lists read by software from the paper's tables and supplementary files (Rummagene). Names were converted to human gene symbols, whatever the organism studied; row order is not kept.

Column: CBDV-23-e71770-s001.docx-0-P_No
Genes (11): FAU, HTR1E, RPS20, RPS21, RPS23, RPS24, RPS25, RPS26, RPS27, RPS28, RPS29
